Paper: PMC2885085
Gene lists read by software from the paper's tables and supplementary files (Rummagene). Names were converted to human gene symbols, whatever the organism studied; row order is not kept.

Column: marinedrugs-08-01699.nxml--Formula
Caption: The physical properties of all the tablet formulations are presented in **Table 3**  Physical properties of the prepared tabletsF1F2F3F4F5F6F7F8F9F10F11F12F13F14F15F16Flexamex®Dumozole®Aldactone®
Genes (10): ATP5PF, F10, F11, F12, F2, F3, F5, F7, F8, F9
